Paper: PMC12581544
Gene lists read by software from the paper's tables and supplementary files (Rummagene). Names were converted to human gene symbols, whatever the organism studied; row order is not kept.

Column: 12964_2025_2460_MOESM1_ESM.docx-0-Gene_Human
Genes (8): MCU MCUB MCUR1 MICU1 MICU2 MICU3 RPS13 SMDT1
